Paper: PMC4632482
Source: Rummagene, which extracts columns of genes from supplementary tables. Genes are given as human symbols even where the study used another organism, and not in the table's order.

Column: 13039_2015_190_MOESM3_ESM.xlsx-Part_C_552_OMIM_genes-Unnamed_1
Genes (527): AADAT, AASDH, ABCE1, ABCG2, ABLIM2, ABRAXAS1, ACOX3, ACSL1, ADAD1, ADAM29, ADAMTS3, ADD1, ADGRA3, ADH1A, ADH1B, ADH1C, ADH4, ADH5, ADH6, ADH7, ADRA2C, AFAP1, AFF1, AFG2A, AFM, AFP, AGA, AIMP1, ALB, ALPK1, AMBN, AMTN, ANAPC10, ANAPC4, ANK2, ANTXR2, ANXA10, ANXA3, ANXA5, AP1AR, APBB2, APELA, ARAP2, AREG, ARFIP1, ARHGAP10, ARHGAP24, ARL9, ARSJ, ART3, ASB5, ASPNAT, ATOH1, ATP5ME, ATP8A1, BANK1, BBS12, BBS7, BLOC1S4, BLTP1, BMP3, BMPR1B, BST1, BTC, CAMK2D, CASP3, CASP6, CC2D2A, CCDC110, CCKAR, CCNA2, CCNG2, CD38, CDKL2, CDS1, CENPC, CENPE, CENPU, CEP135, CFI, CHIC2, CHRNA9, CISD2, CLCN3, CLGN, CLNK, CLOCK, CNGA1, COL25A1, COQ2, CORIN, COX18, COX7B2, CPE, CPEB2, CPLX1, CPZ, CRMP1, CSN1S1, CSN2, CSN3, CTBP1, CTSO, CXCL1, CXCL10, CXCL11, CXCL13, CXCL2, CXCL3, CXCL5, CXCL6, CXCL8, CXCL9, CXXC4, CYP2U1, CYP4V2, CYTL1, DAPP1, DCHS2, DCK, DCLK2, DCTD, DCUN1D4, DDIT4L, DDX60, DGKQ, DHX15, DKK2, DMP1, DOK7, DRD5, DSPP, DUX4, EDNRA, EGF, EIF4E, ELMOD2, ELOVL6, EMCN, ENAM, ENPEP, EPHA5, EREG, ETFDH, ETNPPL, EVC, EVC2, EXOC1, EXOSC9, F11, FABP2, FAM13A, FAT1, FAT4, FBXL5, FBXO8, FBXW7, FDCSP, FGA, FGB, FGF2, FGF5, FGFBP1, FGFBP2, FGFR3, FGFRL1, FGG, FIP1L1, FNIP2, FRAS1, FREM3, FRG1, FRG2, GAB1, GABRA2, GABRA4, GABRB1, GABRG1, GAK, GALNT7, GALNTL6, GAR1, GATB, GBA3, GC, GK2, GK3, GLRA3, GLRB, GNPDA2, GNRHR, GPM6A, GPR78, GPRIN3, GRIA2, GRID2, GRK4, GRPEL1, GRSF1, GRXCR1, GUCY1A1, GUCY1B1, GYPA, GYPB, GYPE, H2AZ1, HADH, HAND2, HAUS3, HELQ, HERC3, HERC5, HERC6, HGFAC, HHIP, HMGB2, HMX1, HNRNPD, HNRNPDL, HOPX, HPGD, HPGDS, HPSE, HS3ST1, HSD17B11, HSD17B13, HTN1, HTN3, HTRA3, HTT, IBSP, IDUA, IGFBP7, IL15, IL2, IL21, ING2, INPP4B, INTS12, INTU, IRF2, JADE1, JAKMIP1, JCHAIN, KCNIP4, KDR, KIT, KLB, KLF3, KLHL2, KLHL5, KLHL8, KLKB1, LAMTOR3, LAP3, LARP7, LCORL, LDB2, LEF1, LETM1, LGI2, LIAS, LIN54, LNX1, LRAT, LRBA, LRIT3, LRPAP1, LSM6, MAB21L2, MAD2L1, MAEA, MAML3, MANBA, MAP9, MAPK10, MARCHF1, MED28, MEPE, METAP1, MFSD8, MGST2, MMAA, MMRN1, MND1, MOB1B, MRPL1, MRPS18C, MSMO1, MSX1, MTHFD2L, MTNR1A, MTTP, MUC7, MYL5, MYOZ2, NAA15, NAAA, NAP1L5, NCAPG, NDST3, NDST4, NDUFC1, NEIL3, NEK1, NELFA, NEUROG2, NFKB1, NICOL1, NKX3-2, NKX6-1, NMU, NOA1, NOAZFP, NOCT, NOP14, NPFFR2, NPNT, NPY1R, NPY2R, NPY5R, NR3C2, NSD2, NSG1, NUDT6, NUDT9, NUP54, ODAM, ODAPH, OPRPN, OTOP1, OTUD4, PAICS, PALLD, PAPSS1, PAQR3, PCDH10, PCDH18, PCDH7, PDCL2, PDE5A, PDE6B, PDGFC, PDGFRA, PDHA2, PDLIM3, PDLIM5, PDS5A, PF4, PF4V1, PGM2, PGRMC2, PHOX2B, PI4K2B, PIGY, PITX2, PKD2, PLA2G12A, PLAC8, PLK4, PLRG1, POLN, POLR2B, POU4F2, PPA2, PPARGC1A, PPAT, PPBP, PPEF2, PPID, PPM1K, PPP2R2C, PPP3CA, PRDM5, PRIMPOL, PRKG2, PROM1, PRSS12, PTPN13, PTTG2, QDPR, QRFPR, RAB28, RAB33B, RAP1GDS1, RAPGEF2, RASGEF1B, RASL11B, RASSF6, RBPJ, RCHY1, RELL1, REST, RFC1, RGS12, RHOH, RNF212, RNF4, RPL9, RPS3A, RRH, RUFY3, RXFP1, S100P, SAP30, SCARB2, SCD5, SCLT1, SCRG1, SEC24B, SEC24D, SEC31A, SEPSECS, SEPTIN11, SETD7, SFRP2, SGCB, SGMS2, SH3BP2, SH3D19, SHROOM3, SLAIN2, SLBP, SLC10A6, SLC10A7, SLC25A31, SLC25A4, SLC26A1, SLC2A9, SLC30A9, SLC34A2, SLC39A8, SLC4A4, SLC75A1, SLC7A11, SLC9B1, SLC9B2, SLIT2, SMAD1, SMARCA5, SMARCAD1, SMR3B, SNCA, SOD3, SORCS2, SPARCL1, SPATA18, SPATA4, SPINK2, SPOCK3, SPON2, SPP1, SPRY1, SRD5A3, SRP72, STAP1, STATH, STBD1, STIM2, STX18, SULT1B1, SULT1E1, SYT16, TACC3, TACR3, TADA2B, TAPT1, TBC1D1, TBC1D14, TDO2, TEC, TENM3, TET2, THAP6, THAP9, TIFA, TIGD2, TLL1, TLR1, TLR10, TLR2, TLR3, TLR6, TMEM165, TMEM184C, TMPRSS11A, TMPRSS11D, TMPRSS11E, TNIP2, TNIP3, TRAPPC11, TRIM2, TRMT44, TRPC3, TSPAN5, TXK, UBA6, UBE2D3, UBE2K, UCHL1, UCP1, UFSP2, UGDH, UGT2A1, UGT2B10, UGT2B11, UGT2B15, UGT2B17, UGT2B28, UGT2B4, UGT2B7, UGT8, UNC5C, USO1, USP46, UTP3, UVSSA, VEGFC, WDR1, WDR17, WDR19, WFS1, ZAR1, ZCCHC4, ZFP42, ZFYVE28, ZNF141

Column: 13039_2015_190_MOESM3_ESM.xlsx-Part_C_131_genes_w_disroders-Unnamed_1
Genes (131): ABCG2, ADD1, ADH1B, ADH1C, ADRA2C, AFP, AGA, AIMP1, ALB, ANK2, ANTXR2, ANXA5, APBB2, ASPNAT, BANK1, BBS12, BBS7, BMPR1B, CC2D2A, CEP135, CFI, CHIC2, CISD2, CNGA1, COQ2, CORIN, CYP2U1, CYP4V2, DMP1, DOK7, DRD5, DSPP, DUX4, EDNRA, EGF, EIF4E, ENAM, ETFDH, EVC, EVC2, F11, FAT4, FGA, FGB, FGFR3, FGG, FRAS1, GABRA2, GC, GLRB, GNRHR, GRXCR1, GYPA, GYPB, HADH, HMX1, HPGD, HTT, IDUA, IGFBP7, IL2, KDR, KIT, KLKB1, LARP7, LEF1, LIAS, LRAT, LRBA, LRIT3, LRPAP1, MANBA, MFSD8, MMAA, MSX1, MTTP, MUC7, MYOZ2, NEK1, NKX3-2, NR3C2, NSD2, ODAPH, PALLD, PDE6B, PDGFRA, PHOX2B, PITX2, PKD2, PPM1K, PRDM5, PRIMPOL, PROM1, PRSS12, QDPR, RAB28, RAB33B, RAP1GDS1, RBPJ, RNF212, SCARB2, SEPSECS, SGCB, SH3BP2, SLC25A4, SLC2A9, SLC34A2, SLC4A4, SMARCAD1, SNCA, SOD3, SRD5A3, SRP72, TACC3, TACR3, TENM3, TET2, TLL1, TLR1, TLR2, TLR3, TMEM165, TRAPPC11, TRIM2, UCHL1, UCP1, UGT2B17, UVSSA, WDR19, WFS1, ZNF141

Column: 13039_2015_190_MOESM3_ESM.xlsx-Part_C_63_genes_with_AR-Unnamed_1
Genes (63): AFP, AGA, AIMP1, ANTXR2, BBS12, BBS7, BMPR1B, CC2D2A, CEP135, CFI, COQ2, CYP2U1, CYP4V2, DMP1, DOK7, ENAM, ETFDH, EVC, EVC2, FAT4, FGA, FGB, FRAS1, GNRHR, HADH, HMX1, HPGD, IDUA, IGFBP7, LARP7, LIAS, LRAT, LRBA, LRIT3, MANBA, MFSD8, MMAA, MTTP, NEK1, PDE6B, PRDM5, PROM1, PRSS12, QDPR, RAB28, RAB33B, SCARB2, SEPSECS, SGCB, SLC25A4, SLC34A2, SLC4A4, SRD5A3, TACR3, TENM3, TMEM165, TRAPPC11, TRIM2, UCHL1, UVSSA, WDR19, WFS1, ZNF141

Column: 13039_2015_190_MOESM3_ESM.xlsx-Part_C_44_genes_with_AD-Unnamed_1
Genes (44): AFP, ALB, ANK2, ANXA5, APBB2, BANK1, BMPR1B, CFI, CHIC2, COQ2, DRD5, DSPP, DUX4, EDNRA, ENAM, EVC, FGA, FGFR3, GNRHR, HPGD, HTT, KDR, KIT, MSX1, MUC7, MYOZ2, NR3C2, NSD2, PDE6B, PDGFRA, PHOX2B, PITX2, PRIMPOL, PROM1, RBPJ, SH3BP2, SLC25A4, SMARCAD1, SNCA, SRP72, TACC3, TLL1, TLR2, WFS1
